Paper: PMC12264102
Gene lists read by software from the paper's tables and supplementary files (Rummagene). Names were converted to human gene symbols, whatever the organism studied; row order is not kept.

Column: 41419_2025_7858_MOESM2_ESM.xlsx-Sheet1-TF
Genes (725): ZBTB17, ZNF660, IRF2, ZNF501, ZNF341, GFI1, ZNF449, ZNF619, FLI1, ZNF669, GCM1, ZNF10, SIX2, POU2F2, ZNF527, ZFHX2, TCF21, SOHLH2, ZNF562, SOX15, ETS2, FOXO6, MSGN1, JUND, HOXD8, NFIC, E2F1, THAP11, ZNF44, SOX14, ETV7, GLIS2, ZNF443, ZNF212, VEZF1, LHX5, ZNF18, CEBPB, SPIC, SREBF1, ZNF736, POU5F1B, ZNF382, MESP2, ZBTB7B, E2F7, ARID5B, E2F2, NFKB2, NR1I2, ISX, LBX1, XBP1, ZNF776, NEUROG2, BHLHA15, SPI1, KLF7, NR1D1, ZFP28, ELF3, USF2, SHOX2, PAX3, PPARG, ZNF786, NKX6-2, PBX1, ETV1, ZNF98, KLF6, HOXD11, ZNF570, HES1, ESX1, LMX1B, CEBPG, ZNF283, ZNF440, ZNF257, ZNF224, HEY2, ZNF467, NFIX, FLII, TBX5, FOXD1, SOX8, ATF1, ZNF235, NFATC3, ESR1, ZNF611, MBD2, FOXC1, ZNF484, ZNF805, ZNF487, TWIST1, ZNF394, ZBTB26, GABPA, TBX18, ZNF410, ETV3, KLF5, ZNF790, YBX1, ELF2, NR1H3, FOXP2, ZNF506, ZKSCAN3, TFAP2A, FOXN2, ZNF79, ZNF189, ZNF19, ZNF260, GSC2, FOXH1, GATA1, XPA, ZNF263, ZBTB6, KLF15, THAP1, ZNF22, HIC2, BMAL1, SRF, EGR3, ZNF792, ZNF398, ZIC1, KLF13, IKZF1, ZNF16, ZNF780A, ZNF331, GATA3, ZNF81, MYF6, ALX4, ZNF626, NFKB1, CLOCK, NKX2-8, ZKSCAN5, ZNF701, RFX3, HSF4, ALX3, OLIG2, KLF9, BCL6B, CREB3L4, ZNF324, PHOX2B, ZNF213, CTCF, NOTO, ZIM2, EVX2, EGR2, HES6, POU6F2, ZNF483, SHOX, ELF4, HINFP, ZNF613, NR5A1, FOXQ1, TFEC, ZNF594, ZSCAN31, ZNF524, FOXD3, ZNF468, POU3F3, ZNF652, VSX1, ZNF34, PBX2, PTF1A, GATA2, FOXE1, SP9, TBX15, PAX7, ZNF492, ARNT2, ZNF713, NR5A2, ZNF704, ZFP64, OTX1, KLF11, FOXK1, PAX4, USF1, STAT3, BCL6, TCF12, ZNF384, FOXN3, FOXJ2, TBX4, ZNF75D, ETV5, NFE2, PRRX1, KLF17, ERG, SP3, ZNF677, TEAD3, HESX1, RUNX1, IRF3, ZNF28, ZNF596, ZNF586, FOXD2, NANOG, ZNF439, ZNF436, BHLHE41, ZNF7, MEF2B, ZNF175, RORB, ZNF454, ZNF335, MSC, BACH1, CREB3L1, ZNF84, ZNF184, STAT5B, REL, ZKSCAN1, ZNF197, E2F8, TCF3, FOXL1, ASCL1, NR2E3, ZNF429, HOXA2, EGR1, POU2F1, ZNF273, PRDM9, EOMES, MAX, TFAP2C, GSX1, RAX, TFAP2E, BARHL2, ZKSCAN7, ZNF543, NHLH2, ATOH7, MNT, TCF4, ZNF879, ARX, ZNF771, MGA, GSC, ZNF93, ERF, ZNF580, OSR2, NRF1, PAX9, LEF1, FIGLA, KLF12, ZNF30, PROP1, ZNF202, RARB, RORA, ZNF23, RUNX2, ZNF248, MAZ, RORC, ZNF354A, GMEB2, ZNF561, GLI2, RUNX3, KLF10, ZFX, POU1F1, LHX2, ZNF584, PAX5, E2F3, PAX8, ZNF787, SOX10, GTF3A, IRF4, PPARD, KLF2, PBX4, ZSCAN23, ZNF441, RXRG, STAT5A, ZNF554, ZNF529, NHLH1, TP73, ZSCAN4, HOXB2, VDR, TBX20, ZNF682, ZSCAN16, ZNF17, ZNF71, MYC, IRF1, SPDEF, NR2E1, POU5F1, EN1, ZNF135, MITF, SNAI1, IRF6, MYOD1, FOS, NFIL3, ZNF337, ZNF615, NR1D2, RXRB, HNF1B, ZNF41, ZNF564, LHX9, JDP2, ZNF770, MLX, LMX1A, HAND2, DLX2, PITX2, ZNF530, ZBTB33, PAX2, ZNF140, ZNF134, TLX2, ZEB1, ZNF816, E2F6, ELK4, FOXK2, PRDM14, ZNF12, VENTX, TCF7, LHX6, PAX1, GRHL2, ZNF891, FOXC2, RARA, FOXI1, ZNF486, FOXO3, LBX2, GMEB1, NR4A2, NEUROD2, STAT4, ETV2, ZNF614, EGR4, SIX1, ZNF444, ATF2, HOXA1, ZIC5, ZNF222, PRDM1, ISL1, MYNN, ZNF304, ZFP82, TFEB, BATF3, HOXB5, ZNF574, POU3F2, TEAD2, SCRT2, NFATC4, LHX8, ZSCAN5A, ZNF777, MAFF, ZNF85, YY1, ZNF566, RXRA, FOXO1, ZNF267, TBX21, NR1I3, BCL11B, SNAI3, SOX2, TFAP2B, NFIB, ZNF764, ZNF311, ZFP90, HOXB3, PDX1, ELF5, HOXC4, HOXD1, ZNF180, ZFP42, ZNF200, MSX2, ATOH1, RAX2, FOXP1, ZNF157, CREB5, ZNF480, ZNF415, EN2, ZNF418, LHX4, NR2C2, ZNF416, IRF7, EBF1, KLF4, ZNF860, ELK3, RBAK, KLF1, LYL1, HSFY1, FOXA2, ZNF765, NR2C1, HOXB9, ZIM3, PKNOX1, ZNF383, ZIC3, ZBTB14, ZNF513, ZNF655, FOXJ3, KLF14, HOXB7, DLX4, ZNF460, ZNF595, RFX1, ZNF3, EBF3, PITX3, ESRRA, FOXP3, ZBTB18, HOXD10, ZNF880, ZNF274, ATF6B, ZNF2, DLX3, SREBF2, IKZF3, E2F4, ZBTB48, GSX2, ZNF181, ZBTB37, MSX1, NFE2L2, ATF4, FOXA1, THRB, ZSCAN9, FOSL2, HSFY2, ZNF300, GATA6, ZNF571, MYOG, MXI1, HSF1, ZNF610, ZNF793, NFIA, ZNF774, ELF1, BBX, ZNF680, ZNF552, ZNF597, BHLHE40, TFE3, NR6A1, MLXIPL, NR1H4, ZNF76, ZNF432, GLI4, ZNF548, ZNF616, ZNF585A, ELK1, ZFP69B, FEV, FOXB1, SP2, ZNF708, FOXA3, ZNF24, EMX1, CTCFL, GBX1, IRF8, ZNF281, ZNF223, TBX3, ZNF684, GLIS3, PMP22, ZNF823, ZNF749, ZNF205, ZNF37A, RHOXF1, SNAI2, ZNF182, GBX2, NR2F2, ZSCAN22, ZNF621, ETS1, ZNF549, SRY, CRX, ZNF320, PRRX2, EHF, TFCP2, RELA, DLX1, NR2F6, SP4, ZNF783, TCF7L2, RARG, UNCX, ZSCAN5C, NKX3-1, HNF4A, TCFL5, SP5, FOXF2, JUN, CREB1, ZNF766, POU2F3, ZNF567, YY2, ZSCAN30, STAT2, ESR2, TBX1, ZNF322, THRA, PPARA, HES2, REST, GFI1B, STAT1, SOX21, PBX3, TEAD1, ZNF302, WT1, MYCN, ZNF875, TEF, RHOXF2, ZNF605, FEZF1, ATF6, ZNF565, ASCL2, POU3F1, FOXO4, NR2F1, TLX3, VAX1, SP1, POU6F1, ZNF287, ZNF662, CBFB, KLF3, ZNF692, TBX2, ZNF35, LHX3, MESP1, ZFHX3, SCRT1, PRDM4, ZNF136, ZNF75A, ZNF146, ZNF425, ZNF534, DRGX, MTF1, ZNF496, E2F5, ZNF121, ZBTB7A, IRX1, ZNF711, ZNF519, EVX1, ZBTB12, KLF8, ETV4, MNX1, NFATC1, ZNF563, DMBX1, ZNF143, ZNF479, TRPS1, ZNF174, TEAD4, ZNF528, ZNF417, ATF3, NKX6-1, ZNF550, EMX2, GLIS1, ZNF329, NKX2-3, ZNF675, CREB3, MECOM, SP8, ZNF343, ZNF148, ZNF419, ZNF582, HEY1, PAX6, INSM1, ZNF350, VSX2, NKX2-5, NEUROD1, NKX2-4, SPIB, TBR1, ZNF740, ZFP69, PATZ1, ZNF132, HOXA13, NOBOX, SIX6, HOXD3, TCF7L1, HES7, OLIG3, VAX2, KLF16, FOXL2, RFX5, ZNF707, ZNF282, MIXL1, TFDP1, BCL11A, FOXG1, ZNF569, PHOX2A, TBX6, ZNF555, OTX2, ZNF225, PITX1, PRDM6, ZNF33A, POU3F4, ZFP41, CREM, HLF, ZNF821, TBXT, ZNF100, ESRRG, ZNF317, ARGFX, MZF1, ZIC4
